Paper: PMC4613645
Source: Rummagene, which extracts columns of genes from supplementary tables. Genes are given as human symbols even where the study used another organism, and not in the table's order.

Column: mtm201539-s10.xlsx-1142_ttest_2vs4_58hptr_pvalue-Gene_Symbol
Caption: changes confirmed the increase in RUNX2, DLX5, and iBSP levels (Supplementary Tables S2 and **S3**)  Click here for additional data file
Genes (272): ZNF746, HOXA7, LY6E, NOP53, GOLGA6A, CYB561A3, FMO3, CD68, TLCD3A, RHOQ, TSGA10, EWSR1, IER5, PAQR5, SYTL3, NOL4L, TLE3, ISLR, KIF4A, PCLAF, TNFAIP3, CEP135, CCDC97, COPS7B, DNAJC9, IFT172, EREG, PRG4, IDO2, QPCT, PPARGC1A, APOL1, ARHGAP11B, RMND5A, RXRA, PLSCR1, NLGN1, LTBP2, BST2, ST3GAL5, ACCS, GALC, SPTLC3, SELENOM, TSSK4, PDPN, UTP14A, DPP4, ADAR, OR9I1, TGM2, GLDC, SFRP2, TRMT44, GSPT2, PATJ, DHTKD1, MDK, ZNF814, CMTR1, NPB, SETBP1, DDAH2, HAS2, ARL4D, FZD10, NARF, MEOX2, TSPAN14, CHST1, APIP, ABHD12, ANKRD13D, CDPF1, FAM91A1, PDE1A, CAMKMT, CFI, TGFBR3, CRMP1, RAP2A, ME3, SPECC1, LRRC8E, PCDHB16, SLC24A5, ENGASE, IGFL1, ZNF706, MYO1D, SLC19A3, GATC, AASS, PPP1R3F, CEP57L1, PHLDA1, RMND5B, CELF1, VMO1, CFP, CLEC3B, NUCKS1, ZNF717, MXRA5, SRSF7, TMEM151A, ANKRD28, OMA1, IGLL1, NR4A2, TRIM50, NPPC, SEBOX, TFF2, CYP2D6, RBFOX2, BMS1, DRAM1, ELP1, MACF1, MTHFS, ARMC9, GCHFR, ADAMTS5, TNNI1, SIRT6, THBS3, ATP8B2, BNC2, FZD7, JAG1, PHPT1, IFI35, ENPP1, OAS3, ATF7, HES4, SMOC1, ERCC6L2, CFAP126, ELP6, RREB1, SRCAP, SHISA9, LYSMD4, EFTUD2, PYGB, RBM41, YIPF4, RLN2, CHFR, GNAT2, C1QTNF6, MMP2, CHL1, RTP4, ZNF462, POU5F1B, EVI2B, MID1, KATNIP, PINK1, MMP19, HLA-DOA, SYTL4, CDC42EP3, CMTM4, POFUT4, KMT5A, STAT2, WDFY2, PRR12, CLTCL1, PIK3R4, MTSS1, ABCF3, KAT2A, FAM186A, ASMT, MLLT3, ANKRD13A, ABCC3, EYA1, SNX9, BTN3A1, RUNX2, AKAP9, ANGPT1, MTHFD1, MARVELD2, MT1F, GLI2, NPTXR, DRC8, MPDZ, ENPEP, PTGS2, OLFML2A, SLX4IP, ALPP, RASA4, IFI30, AOX1, WDR35, SCD, GJA1, HCLS1, SLC25A5, TSLIG1, PENK, PRKD2, RASD1, LDLR, SYCE2, RPS6KA6, CWC25, RCC2, NOCT, TAF1C, LETM1, SH3D19, MAGI1, HNRNPU, RETREG1, SAMHD1, TNFSF13B, IFRD1, ENOSF1, HOXA5, TIGAR, SGMS2, ADAMTSL1, PDE4B, FARP2, PLGLB2, RFTN2, CYP2F1, LCE1F, HMGXB3, SLC33A2, HBZ, HECTD4, GGA3, SURF6, UNK, EXOC5, ITGA10, STMN2, CHI3L1, MICU2, RIPK4, SCGB1C1, YIF1B, PEG10, TIMM44, CPSF4, CA11, GALNT15, PDK4, DRC10, KRI1, STEEP1, GOLM1, CCDC102A, KRTAP1-1, SPIDR, IFI27, TSKS, SMARCC2, DHX38, COA7, KCTD21

Column: mtm201539-s9.xlsx-1349_ttest_1vs4_58h_pvalue-Gene_Symbol
Caption: of significant gene expression changes confirmed the increase in RUNX2, DLX5, and iBSP levels (**Supplementary Tables S2**)  Click here for additional data file
Genes (419): MICU2, SMC6, BMP8B, ARHGAP42, SPATA19, TJP3, PLD6, SLC41A1, EPOR, NICN1, TGFBR3, WEE1, LARP4B, PLGLB2, ZC4H2, LBH, RBP4, AKAP1, BNC2, OR51B5, ZNF442, TJP2, MIPEP, KLHL4, LGI4, COQ6, SSBP3, HPS4, ZFHX2, NACC1, APBB1, RFTN2, EPPIN, LRRFIP1, IBSP, KCNRG, PFKM, LBP, KASH5, MICA, ULBP1, VDR, DLX5, ZNF250, KY, KLHDC1, CX3CL1, PRSS37, ADAT1, JOSD1, PPP1R3B, DEPDC7, TOPAZ1, PRTG, IL21, HDAC4, SPRR1B, VMA21, KRTAP4-1, THBS3, OTUD4, MTHFD1, LRMDA, THNSL2, TM4SF5, PDPK1, SHISAL2A, EDN1, SLC38A9, USP18, OR2A25, FH, PRM1, HECTD3, PPP1R15A, NUMA1, FUS, HES4, ARHGAP22, TIGAR, USP36, GJA8, ZNF33A, ADAMTSL1, RALYL, PRR16, FBXL2, PCDHB11, MGST2, ATXN7L1, CPSF4, S100A2, ALKBH2, PDGFRA, GLI2, CHCHD6, CD4, THRAP3, DAND5, OR6C2, GRAMD1A, SFRP2, CUL7, ALMS1, MCCC2, AQP5, MESP2, EARS2, GOLT1B, ANGPTL5, HMGB3, ID4, MATCAP2, SNRPB2, HPR, VWA5A, OR10V1, KRTAP1-5, SLC10A3, OR5AN1, PRR23B, HLTF, GNL1, HPS3, CDCP1, PGM2L1, OR10AD1, FASTKD4, PUM1, FAM186A, UNC93B1, ALKBH1, HECTD4, TSPYL4, GSTM4, ASMT, NEDD4L, GNRH1, IFITM5, ZNF286A, PARP6, LRP6, MLPH, MFAP4, SINHCAF, TEKT4, TWF2, MFAP3, SLC25A13, HERC2, FRMD4B, SCGB1C1, STRIP1, NDOR1, PCLAF, PEX16, LUC7L, ZNF354C, KLHL2, FBXL20, ZBTB34, CNST, AQP7, C3orf52, GGT5, KRTAP5-1, IMPA2, GOLGA6A, CACTIN, FAM180A, OR2F2, KCNMB2, NR1H2, IFT172, SLC6A6, IFT122, GPC6, RUNX2, VIT, TNC, DMKN, GGH, RBFOX2, USP42, USP17L2, DNASE1, DHX38, PER1, GUSB, ABR, CDK10, NDUFB3, OLFML3, SYNRG, SOCS3, MICAL1, KRTAP9-2, ISG15, DSG3, ENTPD3, PRUNE2, UGT2A3, BBS1, XAF1, TPX2, AFDN, CD8A, SLC16A4, ANKRD53, EVA1C, NET1, ZNF521, FARSB, TEKTIP1, SNX33, WDR35, HDLBP, SGCA, CTCFL, PDIA5, RAD51AP1, HBEGF, WDR31, LTBP2, PCDHB3, SUPT20H, FJX1, GPRASP1, NUSAP1, THTPA, ZNF619, USP29, HSDL1, AIP, MMP3, PDE4B, OAS1, PRM3, COL13A1, LXN, PRSS33, JUN, DRD5, ABHD5, RPS6KA6, ZNF91, NSMAF, ZNF426, ZHX3, ZBTB18, GPRASP3, SLC2A10, B3GALT2, CYP24A1, C4A, IGK, BTG2, TCF19, DHTKD1, ATMIN, MUC12, EPSTI1, DHX8, FAS, SIPA1L2, TRMT1, MAD2L2, ZKSCAN1, POLR1A, CDK2, A4GNT, AOX1, SERAC1, EVL, LRRC17, PGK2, MST1, EMB, WWP1, NFATC2IP, WDTC1, BMPR1A, LRRC59, C7, CD37, CHD8, EMILIN1, CCNJ, PDGFA, ZNF671, FABP4, SUCLG2, MPC1, PABIR1, MICU3, SFRP4, STMN1, SYTL3, TEX44, CYP1A2, SNX9, KIAA1328, PPARD, BIRC5, LGALSL, PPP1R14A, FAP, AURKB, TCP11L2, PRIM1, MRPS7, TRIM72, HTR2A, GLCE, STAT2, NDRG1, TSPO2, DNAJC17, CD9, ZFHX4, CYB561A3, KLF6, PDE1A, FOXM1, ATXN3L, POMK, TMEM89, KCTD21, ITSN2, ABT1, ENPP1, MCRIP2, KLHL24, PCDHB13, PLSCR1, SRSF7, SNAP25, TAS2R8, ASTL, TRAFD1, BARHL1, BIVM, NCOA2, GCFC2, MYO10, TRARG1, LCE3D, MVD, SBSPON, MINDY2, ABCA1, C3, BICC1, CTSK, SLC60A2, KLHL36, WDR76, RAB38, PKDREJ, PPP1R18, CMSS1, TIA1, ME3, ZNF691, NAP1L5, MAGEE1, H4C6, OR1E2, OR6C4, BRPF3, TUFM, PANK4, LIN28B, DCAF15, NHLRC2, INTS7, ANKRD13A, COMMD8, CIPC, IFT81, OR9I1, ZNF575, GDF15, MEIS2, AMY2A, FMN1, SLC47A1, MID1, TSGA10IP, GSDME, TBL1X, TBC1D25, TMEM167B, PCNA, TBX3, SMARCC1, DENND6A, PAN2, CREBRF, MPDZ, CRYGA, WDR19, CRMP1, H3C11, CC2D2A, MLYCD, SLC25A37, UTP23, ANO5, KHDRBS3, PATJ, ZBTB2, ALOX12B, STAG2, SLFN12L, CNOT6L, RBM19, TMEM26, SHTN1
